Paper: PMC13570229
Gene lists read by software from the paper's tables and supplementary files (Rummagene). Names were converted to human gene symbols, whatever the organism studied; row order is not kept.

Column: sj-pdf-4-cam-10.1177_18911803261473521.pdf-18-Unnamed_0
Genes (5): RPS17, RPS15, RPS13, RPS16, RPS18
